Paper: PMC9022966
Gene lists read by software from the paper's tables and supplementary files (Rummagene). Names were converted to human gene symbols, whatever the organism studied; row order is not kept.

Column: BST-50-187.nxml--SR_protein
Caption: specificity of SR proteins differs among the family members but is surprisingly promiscuous [6,18] (**Table 1**)  Consensus binding motifs and cellular functions of individual SR proteinsSRSF1SRSF2SRSF3SRSF4SRSF5SRSF6SRSF7SRSF8SRSF9SRSF10SRSF11SRSF12
Genes (12): SRSF1, SRSF10, SRSF11, SRSF12, SRSF2, SRSF3, SRSF4, SRSF5, SRSF6, SRSF7, SRSF8, SRSF9
